Paper: PMC4817989
Gene lists read by software from the paper's tables and supplementary files (Rummagene). Names were converted to human gene symbols, whatever the organism studied; row order is not kept.

Column: pgen.1005937.s008.xls-TABLE_S2-Factor
Caption: **S2 Table**  SeqPos Output for Motifs enriched in PLZF Intervals.(XLS)  Click here for additional data file
Genes (73): NFIB, IRF3, ZNF143, BATF, PAX3, E2F1, E2F2, ATF3, GTF2IRD1, YY1, NRL, NFYA, GABPA, SRF, E4F1, ETV7, ETV3, HOXA7, FOSL1, ZFP42, RFX4, SP2, CDX2, BACH2, ZNF706, NFE2L2, ATF4, ETS1, CEBPB, PAX1, IRF1, HES5, NRF1, ATF1, FOS, JUN, ETV4, HLF, NFE2, CEBPD, USF1, JUNB, EHF, E2F3, BACH1, FLII, FOXN1, NFYB, FOSL2, ETV1, ERG, TFEB, ELF5, ELF1, ZBTB33, CEBPE, ELK4, DEAF1, ELF2, AHR, PAX8, BRCA1, FEV, CEBPA, PAX2, SIX5, SP1, XBP1, ELK1, GABPB1, ATF2, JUND, BCL6

Column: pgen.1005937.s012.doc-0-Gene
Caption: as an internal control for gene specific primers; the primer list is shown in **S6 Table**  Primer list.(DOC)  Click here for additional data file
Genes (8): HAND2, EGR1, HOXA10, FOXO1, IGFBP1, PRL, PGR, ZBTB16

Column: pgen.1005937.s009.xls-Sheet1-Unnamed_1
Caption: Fig 4C and **S3 Table**  List of PLZF bound genes within 1kb of the TSS that were significantly changed with EPC treatment in hESCs.(XLS)  Click here for additional data file
Genes (121): PPP1R12A, CAND1, THAP2, LYRM7, RNF167, PTRH2, NCAPG2, RFC3, BTBD10, MRE11, CFAP70, GSK3B, EHD1, ASPH, RICTOR, ZSWIM4, UBALD2, CHAF1A, MICU3, FBN1, HBP1, TCF19, AMDHD2, TOP2A, RFC5, PRR11, RPL4, DSE, P4HB, CDK2AP2, INKA2, ZWILCH, TAB2, UBE2C, C6orf89, RPL12, RPL27A, SMC4, MRPL57, AGL, FYN, KIAA0319L, LRCH4, ANP32A, RPS6, GLCE, NCAPG, TFRC, USP53, SSR1, PLEKHG2, ARVCF, MMS22L, MCL1, GRWD1, GPR108, MICOS10, DIPK2A, TMCO1, HOMER1, SPC25, SLC39A7, ARID4A, RAB11B, ERLIN2, SLC39A9, TLE3, EIF2AK3, ESCO2, CDC20, MTHFD1, EGR1, IREB2, ACTL6A, HMGCS1, TMPO, HELLS, CNPY2, POLE, TAF1D, EFNB2, PIGW, ASXL1, HSPB6, RMI1, ATF7, CD2AP, TRAF2, SKA2, CIP2A, PRTG, GGH, TGOLN2, GLRX5, RPS2, ACTB, TCF3, OFD1, RPL10A, TROAP, CHIC2, PPM1B, SEC62, WDR73, BUB1B, BMAL1, NSUN3, MDH1B, SLC25A4, PAXBP1, AP3M2, XPC, RPS15A, EFHC1, HSPH1, RPS3A, CENPA, SKA3, TP53, ALKBH7, FADD
